Source: Rummagene, which extracts columns of genes from supplementary tables. Genes are given as human symbols even where the study used another organism, and not in the table's order.

Genes (376): ZNF835, INTS5, ZNF843, BOLA2, ADNP, ZNF570, LCN15, KREMEN2, SRC, FHOD3, MPP7, ANKRD29, RCOR2, USP51, TMEM191B, SMARCA4, KLHL26, STK24, PPP1CA, ZNF584, ATP9A, DMTN, CACNA1A, MAP1S, DAPK1, GIT1, CHTF8, SHANK3, PCDH20, SARM1, LIN7A, FBXW8, RTL10, ADGRL1, GSS, CTU2, PSMC4, RBM11, YPEL4, IPO5, C12orf75, DBNDD1, CHRNA7, NPM3, KNDC1, SLC9A6, INPP5F, LRRK2, GUCY1A2, RBM12, NECAB3, JSRP1, INA, TAL2, CHST15, AVP, TRPC6, FLOT2, COL2A1, PDZD9, CORO1C, APP, GRIN1, ATP8A2, SMIM10L2B, SLC16A2, SLC2A3, ZNF562, CYB561, SLITRK1, PTPN5, RAD51AP1, BTBD1, NEURL1, CACNA1H, SERINC3, STXBP6, PDE4A, GTPBP3, KLHL22, PLAA, CLDN6, TAFA2, MED21, CARMIL3, HRH3, EPOP, OCRL, TMEM97, UBE3B, MAP4K2, ZNF711, TUBB4B, NOB1, RNF112, USP12, ZNF74, FDX2, PSCA, APLP2, ZNF707, LZTS3, DGAT2, FAM163B, CSTF2T, PNMA2, SHFL, FBXL16, ZNF540, ZNF33B, KCNG1, HK1, AP3B2, PLPP7, TFAM, KIRREL2, LASP1, MYO5B, THEM6, TMEM250, ZNF830, PALM, CDC6, LIN52, MYPOP, SAMD14, PPP5C, ULK3, MAST1, GINS1, PXDNL, CCDC47, VPS18, ZNF878, FBXL14, IDH3A, ARMC6, OTUB2, TANGO2, TMEM121B, CCDC106, NTHL1, ZNF280B, OBI1, GDPGP1, NELL2, SYNDIG1L, ENOX1, RNF24, NAB2, ANGPTL6, ZNF385C, VSTM5, GRM8, ZKSCAN2, GLOD4, TDRD9, NBR1, CLPTM1, ADAM12, WDR13, GNAO1, ST8SIA5, COL6A1, SHISA9, GID8, UBQLN2, ARVCF, BORCS5, SLC25A17, USP2, ZMYND11, MEIOB, DDHD2, PAK1, CEP170B, RASGEF1A, CHRDL2, RALYL, CDH2, ABRAXAS2, UPK1A, FMNL1, LRRC20, SPAG4, RTL6, TMEM272, INPP5J, MOB2, B9D2, GRB2, H2AJ, GLYR1, ARHGAP32, TRAP1, FANCA, SLC4A8, NPTX1, DLGAP4, PDPK1, GCAT, CCDC177, PYDC1, THAP11, H4C16, CCDC6, EID3, CELF2, POLR2A, PEG3, TUBA1B, DMXL2, GALR3, INSYN2A, DKK3, FBXO31, PGS1, FSIP1, MAP3K9, ALDH1A2, WIZ, EEF1A2, AURKA, MRTFB, SCAF1, TLNRD1, EIF2S1, ADORA2A, STK26, SLC32A1, GBF1, GLB1L3, PISD, TOMM5, KITLG, TSPYL2, SOCS7, GNB1L, ACTR5, SLC6A15, ZNF263, IPO4, PPP1R16A, CLVS1, JAG2, SYP, PLK5, KCNJ11, TIAM1, FAIM2, HSD11B2, GEMIN4, TMEM25, AP1M1, BBS4, GLS2, SRSF6, SYNGR4, NXPH3, NLGN2, TTC9C, ERICH6B, KAZALD1, VWA8, FKBP1A, SCG5, TMEM132C, ARF3, CYRIB, ELK1, BRMS1L, CIPC, FTSJ1, PIF1, GOT1, PYCR3, PDCD7, SPRING1, SBNO1, INSC, CALR, ARHGEF7, SPINDOC, SV2B, ZNF519, KISS1R, SLC23A2, OTOGL, YWHAH, STX1B, MMP17, UTP14A, RTN4RL2, ELAVL3, ICAM5, CABP1, MLLT1, CDC50B, MIS18A, ACOT8, EIF3A, FBXO33, DRG2, PTGIS, KIF20B, POLR3B, TANGO6, ENO2, EIF1AX, PPP1R37, ASIC1, DNAJC28, PI4KA, ZNF57, MADD, GABBR2, KATNB1, LRRC57, RASGRF1, BRCC3, RABGAP1, FBH1, AKAP5, ENDOV, KBTBD7, RASL11A, CCN3, TIMM29, TSGA10IP, DKK1, HS3ST2, SLC33A2, FGF17, TNPO2, FTCD, CALHM1, IPO7, PDHX, CORO2A, AACS, PNMA8B, MARS1, POLR3A, SLC7A6, CYP7B1, TMEM8B, KCNJ4, GOT2, KRT81, HROB, GRIN3A, BRI3BP, TG, YPEL2, PSPC1, INVS, TPK1, OTUD7A, YJEFN3, RABGGTA, RAP2A, FRMPD1, MAP3K10, LASP1NB, GSK3A, PHLDB3, ARHGEF17, CARS1, ABCG4, AR, ALKBH5, LRRC37B, MARK4, L1CAM, ZNF213, NDEL1
Column: elife-70779-fig8-data2.xlsx-Raw_enrichment_results-Unnamed_187
Caption: of the adjusted p-value of each term. See also Figure 8—source data 1 and **Figure 8—source data 2**  Enrichment results of the genes in the consensus module (colored ‘turquoise’)

Genes (372): FSCN2, TESC, GDE1, GABBR2, DACH1, PKIG, FDX2, EXOSC6, DUSP8, STN1, SSTR1, UBE2D1, RSPH14, SGSM1, TMEM229B, ADISSP, RFPL2, EIF2AK4, EDC4, FRMPD1, NDUFA9, LRRC37A3, MTUS2, ZDHHC13, PRPH, ARMH3, SACK1H, KCNG1, NUDT14, ZDHHC22, ST8SIA3, DPCD, BICDL2, CLP1, TMED3, TBC1D10C, TM9SF2, KICS2, GDI1, CLTC, PLD3, PSD, SUCLA2, PPP2R5B, TMEM132C, SLC35E1, VPS26B, CDH8, STK24, ITIH2, CRTC1, OTUB1, EPN3, SVOP, ATP1A3, SKA3, SLC7A4, ZNF667, TMUB2, TEF, KDM8, SYNJ1, MMP24, IPO5, ZNF653, POLR2A, GLT1D1, DGKH, AACS, ZNF540, B3GAT1, CABLES2, CORO6, GRIN2D, DIP2C, CLSTN3, PPP1R16B, SYNE4, FGD1, CDT1, URB1, TMSB15A, EXOSC3, AZU1, MTFMT, ZNF630, SND1, PNMA8C, PRR19, FGF13, GEMIN7, MTHFD1, MAST1, DPF1, TACR2, OAT, JPH3, MMP21, SYNGR3, PHYHIPL, ZNF213, NEU3, TMLHE, ADCY9, EARS2, TBC1D31, RABL6, FAM174B, EBF3, CILP, NCR3LG1, TLE6, PANX1, CACNA1C, TP53TG3D, MMP15, GPX2, CTSA, ACTR5, BTBD6, B4GALT6, REXO1, ARL4D, GRK5, ASAP1, SERP2, GRIK4, NOP9, TM6SF1, SMC2, DDX55, CELF1, CACNA1A, RAD23B, MAP3K14, RWDD2B, TMPRSS9, DYM, NAGPA, ATP9A, ZNF324B, NDFIP2, VSTM2L, SLC23A2, BTBD1, ESCO1, MYH10, PRDM10, LRRC14, CSTF1, ZNF473, PLCXD1, MCTS2, PLXDC1, SLITRK5, THY1, DNAJA1, FAM117A, NOPCHAP1, TEX29, PRMT7, SIPA1L1, MARK2, ANXA11, YPEL4, DPYSL2, SPATC1L, FOSB, LTBP2, MAP1S, USP35, UNC45A, SEC16A, ANGPTL6, RNF6, ZFP64, GMPR2, WBP11, SPOCK2, ATP7B, ST13, CCDC188, ANKRD54, MRM3, FAM168A, NEURL1, SENP3, MTRF1, GIT2, CDK20, FJX1, TACC2, SCARF2, WNT11, DGCR6, RTL10, SNAP29, SLC5A2, PDCD7, CALM3, STK35, RORA, NOVA2, CPNE6, FIGNL2, CNTNAP2, CHAC1, TSPAN19, POLR2E, RPP25, PRSS8, CLDN6, FARSA, ZG16B, FTCD, RIC8B, NDRG3, HTR7, HPRT1, CHM, BAIAP2, CCDC47, DENND1A, ZSWIM4, SMIM10L2A, KCNQ2, WDR5, ABCC8, DNAAF9, CA13, PPFIA2, OPRK1, KRT222, UTP4, SLC33A2, KIF5A, AMFR, ARVCF, R3HDM2, BAIAP2L2, ARCN1, PKD1, SPPL3, POLR3E, RASL11A, CYSRT1, ZNF843, SLC1A6, PEG3, IGFBP6, PTGES3, TIMP2, TOM1, KRT17, SEZ6, ASIC1, CACNA1F, DNAJA4, NCAN, ELMOD1, ZNF239, ADNP, LRFN3, PGBD4, WAC, KCNJ12, NUAK1, SLC25A14, CALR, TUBB4A, ADAMTS5, RHOT1, ST3GAL1, ZNF780B, INSYN2A, ZNF623, RNF157, SULT1A4, TVP23B, ZNF575, PFKM, TIGD7, RLIM, HAUS2, NKPD1, KCNH4, CDKN2D, PIP4K2B, MAP1LC3A, PIN1, CARMIL2, CDS2, HCN4, SPIRE2, PEX26, EPS15L1, FOXJ2, BMAL2, RNFT2, FMN1, TBC1D25, LIG3, ZXDB, EIF4G2, HS6ST2, NUDT18, PPHLN1, BIRC2, JOSD1, OR13J1, PJA1, POMT1, EPOP, GGH, LRFN5, LYNX1, DMTN, DKK1, LYSMD2, RHEBL1, GART, TANGO2, ULK1, KITLG, TMEFF1, TTC39C, TIMM22, UPF2, BMAL1, BMS1, UNC119, TMEM223, DDN, PDCD11, MED6, CELF4, STMN3, PHF20, TUBGCP2, COCH, SLC38A1, CHTF8, NUP50, LETM2, NPIPA2, ICAM5, UBE2I, ZNF365, CNKSR2, PCSK1N, DDX24, SMARCD1, GNG13, CILP2, STARD5, STIM1, ALKBH5, TMEM179, NSMF, LBHD1, MRTFB, CHUK, KCNN1, ZNF304, FITM2, SYNDIG1L, NTN4, MCMDC2, SPC24, EIF1AD, NR4A3, CDKN1B
Column: elife-70779-fig8-data2.xlsx-Raw_enrichment_results-Unnamed_188
Caption: of the adjusted p-value of each term. See also Figure 8—source data 1 and **Figure 8—source data 2**  Enrichment results of the genes in the consensus module (colored ‘turquoise’)

Genes (372): RUNDC3A, SPATS2, ZNF416, DDX10, FKBP4, ZDHHC5, SLC9A6, OXGR1, KCNG1, GIT1, GRINA, CPEB3, LETMD1, GNAZ, PARN, ABR, ZSWIM4, HRK, CFAP20, HACD3, THYN1, CDS2, NEXMIF, TMEM65, LASP1, BEX1, ALG1, ARHGEF9, PITPNM1, ZNF267, ASMTL, SLC35D4, RASD2, FGF14, PLEKHA2, COL5A1, CACNB1, CDHR1, XKR9, MAP3K10, CDCA5, CUL1, FOXJ2, SPTBN4, POLR2E, TMEM97, SPINT2, SLC32A1, KLHDC4, MINAR1, TUBA8, DCAF10, RUSF1, EGR2, ACTN1, ALG11, ZNF263, VWA8, BTBD6, UPK2, ECSIT, NPIPB12, SLC7A4, SBK1, TUBA1B, SLC35E1, RCVRN, REXO5, SIN3B, RTN4R, STN1, PTPRO, NELL1, ATP9A, RCOR2, ZNF554, MAP3K9, PIK3R2, CDK8, TCERG1L, CYP24A1, FAM234B, TPBGL, STX17, AREL1, ACTR5, ATP6V0A1, PNMA8A, C12orf43, LARP4B, CBARP, BLOC1S3, TMEM184B, ATP6V1H, USP27X, PRICKLE1, CALHM1, LDOC1, CUL2, MICU1, IPO4, CCT8, RTF1, ASB8, ABCC8, RAE1, TMEM62, SLITRK1, TMOD2, ATP2A2, CORO7, RAD23A, SEC23A, APPBP2, TIMM22, GID8, CAPN5, IQSEC3, PPP1R16B, MIEF2, SYNE4, AJM1, ZBTB25, UBE2I, CALY, KCNC3, DESI1, TMEM132C, ICAM5, KLF16, QPCTL, MEX3B, NARS2, TOP1, ZWINT, KLHL42, LY6E, CNFN, HAPLN4, GAREM1, DZIP1, ARHGDIA, SIPA1L3, ACLY, PHYHIP, CARM1, LRRC4C, PGBD4, SC5D, SLC6A4, SIAH3, NOMO1, PIM2, TM9SF4, SMARCD1, FGF9, ZNF213, LHX2, NKX1-2, RAB22A, PLEKHA1, BAIAP3, LTBP2, BHLHE22, AKAP11, FXR2, CLP1, SYT4, CDR2, ZNF521, RIC8B, ZMYM3, URB1, ZFAT, CD276, KRT23, PRSS36, PARD6A, CRIP2, NOB1, TMEM191C, FTSJ1, AMER1, ST8SIA2, GGT7, TOM1, RIMS4, XPOT, RHBDL3, DNAJC5, CRHR1, NUAK1, RRM1, ABTB3, PLPPR2, UQCC1, RERG, PCCA, PIP4K2C, UTP4, CACNA1G, ZNF324, NTHL1, FNDC3A, CEP170B, RNF24, ELK3, HPS6, CRABP1, DIPK1B, EFR3A, PTPRE, GALNT18, CHGB, SACK1G, UBL4A, PCSK1N, APLP2, LRRC14, NUDT4, AP2B1, ZNF592, DLGAP4, CST6, INPP5F, EXOSC3, NYNRIN, ALG12, GALNT8, PNPLA7, TMEM63C, GLT1D1, LEO1, BSCL2, ADISSP, RAB15, PDGFD, NKPD1, CRK, RAB6A, RANGAP1, SMIM17, RAB3A, CWF19L1, ZWILCH, MPP3, TM6SF1, FGF8, FLRT1, AQP7, PDK2, DOP1B, MAGED2, EPB41L1, SYN3, M6PR, GRK3, EEF1A2, PHYHIPL, RAPGEF1, GPR83, SCAMP5, STK24, MRLN, LRRC28, KLHL22, RET, SLC7A1, CALR, LRRC4, PDCD7, SLC12A6, UBE3B, ZNF134, CBX8, NIPSNAP3B, FOXD4, SLC6A15, KCNC1, NUDT18, DNAJC28, COPB1, XRCC1, NEDD4L, MYG1, GH1, TLE5, STRN4, BEAN1, IFNAR1, ZNF707, SLK, AKAP8, ZGLP1, HPRT1, HERC1, PCNT, SPHK2, CCIN, PRPSAP1, KITLG, ZNF574, FAM241B, WASHC2C, CACNG5, SPRY3, PPP5C, RAB3D, PABIR2, UROS, NOS1, IL34, RGS6, SRP54, UBFD1, PUS1, FLT3, RAB26, ACVR1B, KRTAP5-1, ARHGAP36, MDGA2, ARVCF, SPIN1, ZNF91, ZNF174, CBFA2T3, SMPD3, ABITRAM, YWHAB, CBX6, STMN4, CELF2, CHRM5, KLHL34, PALM3, SOX1, KBTBD4, TP53RK, SEC61A2, CLIP3, PPP4R4, TMEM132D, CHAF1B, DGCR2, FBXL15, MZT1, BUB1B, TUBB4B, NR4A3, TMEM106C, RABGGTA, TUBB3, MYO5B, PLPPR1, PRIM1, KREMEN2, RHEBL1, INHBC, WDR74, DIAPH2, C17orf75, EIF3L, GRIK4, VPS35, SUGP2, WWP1, MCOLN1, ALDOC, NUDT21, DDX28, PTPRA
Column: elife-70779-fig8-data2.xlsx-Raw_enrichment_results-Unnamed_189
Caption: of the adjusted p-value of each term. See also Figure 8—source data 1 and **Figure 8—source data 2**  Enrichment results of the genes in the consensus module (colored ‘turquoise’)

Genes (369): ARNT2, DNAAF2, SLITRK4, UPF2, FBXO22, GMPR2, VPS51, CCDC184, RIMBP2, NRBF2, FDX2, KRT17, ZNF57, ADAM12, FAM222B, VPS26B, INVS, FHIP1B, FOXD4, CDK17, HS6ST2, POLR3B, BCR, FAM24B, RBM12, BCAS3, OLFM1, EGR2, NACC1, FLOT2, ELAVL3, SESN3, MAFG, PCCA, AREL1, YIPF2, ZNF263, TCEAL1, ABTB3, MROH1, KCNC1, KIF3B, NALCN, PTPRO, BCL2L10, CAMSAP3, NEURL1, C11orf87, WASF3, TANGO2, BRMS1L, DCAF10, TTI1, NONO, TRMT6, YJEFN3, PI4KA, TRAP1, GAS7, GALNT9, PPTC7, ZNF569, SCARB1, SF3B2, MPP2, ASXL3, PPRC1, LY6H, CHRNA5, LARGE1, UNKL, MSC, C10orf95, THAP11, MRPL42, SPRN, CPNE7, SRSF6, TIAM1, ALDH1B1, SETX, KATNAL1, ABR, PKD1, VSTM2B, MFSD12, TIGD7, GNE, EFNA2, ZNF512B, PPME1, FAM171A2, NOB1, C17orf75, CACNG4, ZNF385C, CRIP2, UBE2D1, MARS1, DCTN5, ZIK1, UBASH3B, CSRNP2, GSTO2, STX17, CARM1, STMN3, ARHGEF25, SULT1A1, AKAP5, PORCN, SLC43A2, PHYHIP, CRK, TUBG2, TNFRSF11A, PRRT4, KCND1, RTN2, TENM4, SMARCA2, OSGIN2, AR, ZNF74, AMER1, NGB, DNAJA3, NR4A1, MOSPD1, CPAP, CHRNA4, HSPA5, LRRC55, ZNF786, MCU, BTBD6, RFC5, G6PD, MAGEC3, GART, DOK5, SERGEF, SLC37A4, GIT2, MBD1, MED26, KHDRBS3, NDRG3, PTPRT, SIM2, MAGEE2, PDE4C, HS6ST3, INSC, WIF1, SACK1D, PIWIL2, EBF3, LTBP4, ZNF248, TMEM191B, ENOX1, PRPH, AQP3, ERC1, NUDT10, SDR9C7, GLT1D1, MGAT3, ARMC6, TEDC1, ACTR5, ZFP91, ZDHHC5, EXOSC6, SLX4, ATP9A, DEF8, RBFOX2, ZNF267, RASL10B, KLF5, ACAD8, CKAP2, FBXW8, WNT8B, PNMA8C, SLC7A6, RASGEF1A, COL13A1, LRRC28, LYSMD4, RTN3, SLC6A4, PTHLH, PCDH19, XKR4, KPNA2, SSBP4, SLC39A9, CSNK2A2, RAD23B, CALCOCO1, PPP2R2D, RUSF1, STXBP6, TACC2, CBX4, LCN15, GARIN5A, VPS35, TRAPPC6B, CDADC1, USP51, COL2A1, USP31, IL17RA, STOML1, MESP1, DEDD2, TMEM132D, LDAF1, KITLG, PLXDC1, KIF11, ANO5, IRF2BPL, PNPLA7, PALM3, SLC35A2, TBCEL, RASD2, GDPD5, RAB22A, PANX2, TYW2, EIF2S1, GAL, SHC3, MTUS2, ITFG2, MAPK6, STIP1, MICAL2, RAD23A, ZMYND19, SCARF2, ZSCAN2, ECSIT, ZFYVE1, TRIM35, ORC6, MRLN, PRKACA, CYP7B1, BLOC1S3, GNRH2, TMEM117, LPCAT4, USP7, KCNJ4, ACOT9, TVP23B, UBE2L3, PHLDB3, TMEM266, CATSPERG, DISP2, LCTL, TCP10L, KCTD1, ARSL, RPRML, TUBA1B, CCSER2, CSNK1G2, TMEM245, GPRIN2, ZGLP1, GABARAPL1, BAIAP3, PRRT2, WIZ, KCNH3, PABIR2, CPEB1, ALKBH6, CA10, CSTF1, PLEKHA5, OR2C1, TEF, ARK2N, CDK5R1, PDXDC1, NOP9, BAAT, GSS, FBXW5, AP5S1, RYR1, CMTM1, RGS6, KCNA1, CSNK1G1, HSD17B12, TOMM34, NUDT4, CCNDBP1, CHGB, KCNQ3, ZNF154, F7, EFNB3, MEIS3, SEZ6L, MYPOP, IFITM10, PAK1, CAMKK2, CDC123, CBARP, PRDM4, ADAM9, SUCLA2, BAIAP2L2, CLTCL1, TTC9B, RAP2A, UBE2O, ZNF441, HLCS, GRIA4, ZBTB45, GNG3, NF1, STAC2, PEG3, CALB2, CALM3, CASKIN1, NPM3, PKMYT1, RNF112, DGKH, ZNF233, MAP2K1, WDR37, OCEL1, DBP, SULF2, INSYN1, PPP1R9B, SACK1H, YWHAB, MEI1, ANKRD29, CILP, PGBD4, ZFP90, PRNP, TUNAR, VAPB, EFNB2, LTK, OTUB1, SLITRK5, GRIN2B, OGFOD1
Column: elife-70779-fig8-data2.xlsx-Raw_enrichment_results-Unnamed_190
Caption: of the adjusted p-value of each term. See also Figure 8—source data 1 and **Figure 8—source data 2**  Enrichment results of the genes in the consensus module (colored ‘turquoise’)

Genes (369): HYOU1, ZWILCH, SOHLH1, SDR16C5, SERGEF, UBOX5, ZNF77, INSYN2A, GPC3, FGF14, C19orf12, ZNF213, MMP17, MYADML2, UNKL, FLRT1, FOXRED2, CRIP2, ANKRD42, UNC119, PLEKHA1, MESP2, PIP5K1C, TMED8, CALM3, COCH, KCNQ2, PLD3, PHLPP2, PBX3, RAB26, SLC39A14, RNF139, TTC39C, TIMM29, ZCCHC3, EIF3C, SHANK3, CSTF2, PPM1F, ECD, PSMD3, RRN3, REX1BD, MARK4, TP53TG3D, SLC38A1, SSTR1, KCNB1, POLR2C, TLK2, HLCS, TMX4, NRG4, STN1, C11orf58, SYT15, IGHMBP2, BRI3BP, RNF34, TMEM184B, CBLN4, HAPSTR1, PLEKHD1, CBX5, VLDLR, ARHGAP20, AKAP11, DYRK1A, NYNRIN, DPYSL4, TEDC1, FANCF, ZMYND19, GRIP1, ADAM32, IPO5, TBC1D16, CIPC, SYCE1, MAP2K4, TGM1, ZNHIT2, SC5D, KLK7, DHRS13, H4C16, ORC6, POU6F1, MLX, SPATS2, CA11, VPREB3, MTFMT, SERPIND1, MLST8, LRRC20, CYP2E1, KANSL2, CNTNAP3, SIPA1L3, CAMK1D, SLK, ALOX12B, KCNA5, TRAP1, SMIM10L2B, ZNF69, TLNRD1, SEC61A2, AP3D1, CDH2, WSCD2, NOTUM, IKBKG, PACSIN2, CDH7, SYNJ1, SCARF2, ZNF592, APAF1, NTN4, CMTM4, PANK2, PPP1R16B, HSPH1, GRIPAP1, HNRNPL, TRMT6, HSFX1, NXPH4, CCR10, POLR1E, CDIPT, CACNA1A, CDH3, MEIOC, ATOH7, TIGD7, PEAK1, TMEM121B, OR2C1, TP53I11, DYNLT3, C14orf132, REXO1, ZNF25, LSM14B, CRK, ADCY9, NECAB1, NRBF2, CTSD, PIWIL2, TTC9C, GINS3, C10orf88, P4HA3, TMEM143, ZNF530, PTK2B, ZNF74, ZNF425, SLC12A6, STOML1, LIG4, PRDM4, TSC1, CKS2, RBFOX2, CMAS, APC2, ACYP1, ATRX, CSTF1, IER2, PACS1, CHRNA3, C17orf75, DCUN1D2, HDIP1, RACGAP1, CACNB1, ISLR2, MSANTD4, STAU2, SLC5A3, GGNBP2, TMTC1, NUDT4, NALCN, EDC4, ERICH6B, ASPHD2, UBQLN2, POLE, NOVA2, TMEM38A, CDS2, ARK2C, DDA1, FAM135B, RAP2A, EGLN2, MAP6, HACD3, ZNF239, ZNF814, CCDC86, KCNAB3, ADGRL1, KPNB1, PFKM, RIOX1, CCDC6, IMPDH1, DGCR2, OPA3, CNTN5, TMEM132D, ZC3H12B, B4GALNT1, LSM12, CTSA, RTN4RL2, YPEL1, KNSTRN, SLC68A1, KRT8, HUNK, TOP1, BMAL1, CERS3, BCL2L10, RTL5, KCNK4, SLC47A1, CIC, TMEFF1, MMP24OS, DCTN5, ZFP90, SEPTIN5, NOL4, PSMD12, FBXL20, FBXL14, SLC7A4, TOMM34, CACNA1B, RAB22A, SUGT1, MAN1B1, STS, SCX, PIM2, KCTD17, L3MBTL1, ABITRAM, FLOT2, KLLN, FAHD1, SLC9A6, ARSG, SPTB, MAGED4B, EPS15L1, CDKN2D, MIEF1, TESC, C20orf203, GPR12, CHP2, PLEKHA5, SMARCA2, SAMD10, PJA1, ATP2A2, KLHDC2, TG, BORCS5, TBC1D25, MYO5A, HAP1, GRINA, PHF20, OXGR1, PEX26, SLC7A1, ZNF653, RIMBP2, PDZD7, TRIM3, ZNF540, YIPF2, NRIP2, ELL, CCDC183, EPN3, FNDC3A, ZNF174, EXOC6, CUX2, JOSD1, FBXO33, RILP, AAGAB, KPTN, ZNF575, FRRS1L, GLYR1, KPNA3, PRPH, NF1, NOLC1, EEF2K, TFAM, PRSS3, SRSF6, ALDH1B1, THYN1, RPAP1, PYCR3, RTN4RL1, AFF2, SUDS3, SORCS3, HS6ST3, PGAP4, CX3CL1, PRKACA, PFKP, AARS1, ZFTA, MANSC1, DCC, TOM1L1, ZNF512B, GNAS, CYGB, GJD2, CILP2, TCERG1L, MCMDC2, TMEM132E, AQP11, NCAN, IGSF22, ZSCAN29, ZNF772, BTBD18, LMO7, ZNF285, ATP8A2, RIC8B, JHY, LYSMD4, DESI1, FANCA, BTBD1, DCAF4, BMERB1, NIPA2, TMEM229B, TGFBR3L, SACK1G, GLB1L3, ARMH3, DSN1
Column: elife-70779-fig8-data2.xlsx-Raw_enrichment_results-Unnamed_191
Caption: of the adjusted p-value of each term. See also Figure 8—source data 1 and **Figure 8—source data 2**  Enrichment results of the genes in the consensus module (colored ‘turquoise’)

Genes (372): FAM222B, ARSG, LRTM2, CYP1A1, H2AJ, CACNB3, NPIPA5, SMARCD1, NRSN2, NDN, RAB9B, SEZ6L2, CCDC177, RAB3D, MAPK1, CACNG3, MAMLD1, MSL1, RIOX1, ZNF134, SORL1, SNAP29, TAF4B, BRCC3, PSTK, ZNF365, CATSPERZ, PEAK1, PTPRT, ESRRB, DLG3, SPTBN4, TFE3, MMP17, BTBD10, SLC25A16, PHLDA2, SYCE1, TMEM35A, RUNX1T1, GRIN1, SEZ6, DHDH, TEDC1, ATP6AP2, PNMA1, RTN2, TRMT6, VPS11, PHYHIPL, ATL1, TLE6, KAZALD1, ARFIP2, RAB15, UBE2R2, KCNT1, TUBB8, IFT38, TM2D3, FNDC3A, P2RX6, GIT1, CLP1, TANC2, EPB41L1, SGSH, ZNF263, MBD2, NETO2, ZFP91, HPRT1, TOP1, ELOVL3, DHPS, C8orf34, SLC43A2, ZNF830, SQLE, ZNF33A, PRPF19, RIMBP2, CACNA1B, KLF16, CDIN1, METTL2B, KATNAL1, R3HDM2, AFF2, SIPA1L3, BLTP3B, PALM3, IDS, SPRYD3, TMEM132C, ZNF563, ULK1, RNF6, CABIN1, B3GLCT, AR, EPB41L4B, MEI1, SEPTIN5, SLC1A1, SAMD15, STMN3, NCR3LG1, ESRP2, CHST15, DENND5B, ZNF280B, ST8SIA5, KCNE2, NOVA1, CACNA1G, PTGIS, TMEM63C, SLC4A8, VLDLR, SPOCK2, MEIOB, MAP2K5, SS18L1, KLC2, RABL6, CRTC1, DIRAS2, ZNF14, EDN3, ISLR2, CCDC32, CDK5R1, KLHL22, HLF, CDR2, RIC8A, TPCN2, CCNE1, HECTD4, DOK4, CLCN7, PPP2R2D, RPA1, ST3GAL1, WNT11, CCDC3, CNTNAP3, KLK10, ZNF711, PIGT, ARPP19, SLC39A14, SRSF6, B4GALT6, FBXO21, WASHC2C, ECSIT, CMAS, ACAD8, ZNF551, JMJD6, ABCC1, ZNF398, PPP5C, HES7, RNF20, KPNA3, VPS39, PTPN5, LRRTM3, NEUROD2, SLK, CARM1, CEP126, ADAMTS13, KBTBD3, REX1BD, TCEA2, MRM1, FBXO10, ADCY9, POLR2C, SYNGR4, DYRK1A, MC1R, POLD3, ZMAT4, RAP2A, CASKIN1, AURKA, SSTR3, PEX26, VAPB, PGP, IRGQ, SCRT1, BORCS5, HACD3, AKAP10, PANK1, RALGPS1, PRDM11, RIMS4, ARHGAP44, SLC32A1, PENK, ADRA1D, NARS2, GLB1L2, LRFN5, SMARCA4, SPAG4, BCL11B, ABTB3, SGSM2, KCND1, SORCS1, TUBGCP5, DNAL4, IRS2, SFXN2, TOX2, TMEM223, MN1, GTPBP3, HDIP1, SPATS2, ZNF174, SYTL2, ST8SIA1, RAB22A, CREBL2, AMDHD1, ENOX1, B9D2, SLC35E1, ZNF335, ST3GAL2, SNAPC2, YEATS4, PRKACA, STIP1, RETREG3, WSCD2, CYP26A1, RASGRF1, HAPLN4, VPS35, QPCTL, SIK2, ALOXE3, PLCB4, CCAR2, TMEM245, GNB5, CORO7, SIN3B, RHNO1, PRDM15, ACTN1, HAS3, CACNG2, TIMM29, CACNA1I, CNMD, SLC39A6, RRAD, PLCXD1, SLC1A6, SPIRE2, SLC9A6, PLPPR1, CHP2, ADAM11, AAGAB, TBKBP1, DNAJC28, TJP3, RLIM, STK32C, FBXO33, PPP3CB, ALPK3, TEX30, B9D1, GRIN2A, AKAP8, MROH1, AMIGO2, VAC14, SPINDOC, MCAT, TMEM191C, KCNK9, NAGPA, UBE3B, GOT2, NTN4, CLMP, DBNDD1, IPO5, DACT3, PPTC7, GCAT, SVIP, ASB7, TUBA8, AGAP2, STK24, PTPRE, LRRC37B, CHRNA2, G6PC3, RABGGTA, SRRM4, TM6SF1, LRFN1, PGAP3, TOMM40, ZNF821, SSTR2, TMX4, CACNA1A, FBXO27, UBE2W, PITRM1, BECN1, FASTKD5, SHROOM2, PGAM5, KLHL10, DPF1, CCDC188, PPP1R1A, WDR13, METTL1, IDH3A, HPS6, INSM2, SPTY2D1, LCTL, KCNH3, ZNF575, USP12, LIG3, TUBGCP4, RAC3, SYT15B, GSTO2, NPIPB12, KDM2B, CDC123, JSRP1, CD27, UNC45A, ZSCAN18, AMER1, ASB8, ZNF623, NAPA, DLEU7, GAS6, TSPYL2, MEX3B, MIS18A, CDH3, SLITRK5, OPRL1, CAPN1, NECAB3, TMX3
Column: elife-70779-fig8-data2.xlsx-Raw_enrichment_results-Unnamed_192
Caption: of the adjusted p-value of each term. See also Figure 8—source data 1 and **Figure 8—source data 2**  Enrichment results of the genes in the consensus module (colored ‘turquoise’)

Genes (366): FGD1, MYO5A, VAPB, IRF2BPL, CPLX3, ITFG1, ACTR5, PSD, HS6ST3, TUBB8, CCDC25, WFDC2, EIF2S1, GPR19, AMN1, GPRIN2, MPHOSPH8, BTRC, GLB1L3, ZNF33B, DLEU7, CHAF1B, MMP17, ZNF544, SLC12A5, STRN3, CHRM1, GIT2, GLT1D1, DTX1, P2RX6, GRIK5, PNMA8A, FAIM2, TIGD7, PLPP6, RGS6, TM9SF2, ADNP, SRSF6, IGSF22, XRCC1, CSNK1G2, SEPTIN5, GGT7, MCHR1, SMARCA4, CSTF1, MAPK8, PRPF40B, ZNF597, GARIN1B, AP3D1, TRAP1, GVQW3, KIF20B, PTPN3, ZMYND11, YPEL1, GALNT16, CUX2, MSL1, DOK4, KANSL2, THOP1, UBE2L3, ORC6, MMD, CBX7, ASMTL, ZNF587B, TSHZ3, GID8, AAGAB, GCAT, NPAS1, SLC35C1, SLC26A11, SREBF2, ZNF777, ZNF493, NOMO3, FGF13, PVALB, OAT, B3GAT1, ZC4H2, DOK6, PSMD3, ZNF410, RTL6, ZNF69, CHTF8, MLST8, CHAMP1, ZMYM3, GDAP1L1, CCDC6, COG1, ULK1, PUS1, HCCS, AMDHD1, BAAT, CYP46A1, RTL8B, BMP2, CORO6, MOCOS, PLA2G15, PJA1, FDXACB1, RHOF, CLPTM1, SLC37A1, FRRS1L, SYNGR3, TMED3, CPEB1, ZNG1F, SLC35G1, CDKN1B, YWHAB, BRMS1L, ESYT1, C2CD5, RPA1, XRRA1, SLC23A2, MATK, PGAP4, NOLC1, WDR45, WIZ, HDHD2, NETO2, ZNF707, KRTAP5-9, RAB3D, MAP1A, PI4KA, CORO7, DNAJC5, C11orf58, ACVR1B, XKR9, KCNK4, TMEM185A, SP6, RHBDL3, LYPD5, SPTLC1, VWCE, KCNMB4, KBTBD3, FBXW9, RASL11A, IDS, MAZ, LMAN1L, ATP23, KPNA3, ZKSCAN2, EBF3, VAMP2, SCARF2, GAREM1, EFNB2, GNAZ, PRKCB, DLGAP4, ACLY, GNA11, FASN, GABRB3, CACNA1C, SPINT2, LETMD1, DPAGT1, NIPA2, RBM12, EGR2, UTP4, RCCD1, ACTR6, MARCHF9, MAPK8IP3, RIC8A, AKAP8, UPB1, UNC13A, RAB37, DNAAF9, TIMM50, RNASEH2B, RPUSD2, TMEM106C, MARS1, AASDHPPT, PRRG3, EARS2, RNF208, HDAC5, IFT38, ALKBH1, TRIB3, TEDC2, NTRK3, NGB, CHST15, SUGP2, SERP2, DPYSL4, PTPRT, SLC35A2, B4GAT1, CDK8, NPTXR, GARNL3, HSPH1, ZNF626, CAMK2G, XPNPEP1, RAD51D, TMEM59L, C15orf61, AJM1, OPTN, DDX21, ZNF551, TFF3, YIPF2, ZCCHC18, PITPNB, CA10, TUBG1, VCPKMT, TM2D3, GART, ESRRA, ZSCAN2, SIRT3, ARF3, ACOT4, SLC39A4, LOC102724594, CCAR2, ZDHHC5, RTN4RL1, AKAP10, MARK2, STK24, ME3, DNAJA3, PSMD7, ALG1, PLCB4, NKX6-3, PWWP2B, DOC2B, ZNF653, KCTD13, LRFN5, CALB2, GSTO2, AS3MT, RAB35, VAMP1, SMNDC1, GRAMD1B, SLC2A6, VAT1, ARHGDIG, ZSWIM4, ACACA, NIN, KCNJ11, GRIN3A, CAMSAP1, BPNT2, TSPAN9, CCDC86, HES7, TOMM5, DEF8, ANKEF1, PCDH8, EFTUD2, COX10, SLC25A16, USP22, TMEM70, MICU1, TCF25, TIMM10B, CTXN1, PPP2R1A, NYNRIN, BIN3, SART3, ELAVL3, CLEC16A, MAP2K1, LTBP4, DNAJA4, CRTAM, TMEM132E, MFSD11, KCNH6, KCNV2, LRRC57, TIMM8A, GIT1, ADGRL1, LIN7B, SCX, WASHC5, KATNB1, FRY, PRDM4, DMWD, DPF1, L3MBTL1, RAPGEFL1, RAP1GAP2, MED26, TUBA8, NLE1, CDH8, SCYL1, CARS1, TRAPPC9, FIGNL2, SORCS3, WDR7, AKR1E2, ZFAT, ZDHHC13, FOXK2, ANKRD54, ZNF541, ARHGEF7, MEIS2, ELK3, METTL15, CASK, IGFBP6, ABHD8, GRIPAP1, MAGEE1, URB1, SNRPN, DIAPH2, KSR2, UBAP2, LINGO1, QPCTL, LSM14B, MYZAP, TENM4, CIBAR1, WBP11, GRIN2D, IPO5, SLC9A5, CAMK1D
Column: elife-70779-fig8-data2.xlsx-Raw_enrichment_results-Unnamed_193
Caption: of the adjusted p-value of each term. See also Figure 8—source data 1 and **Figure 8—source data 2**  Enrichment results of the genes in the consensus module (colored ‘turquoise’)

Genes (363): NOS2, TMEM191B, UBAP1, SAMD10, PCCA, WDR4, RAP2A, GLG1, SYNGR1, FRMPD1, WIPF2, CCDC47, SACK1H, ZNG1F, GTSE1, CRABP1, KHDRBS3, PSMC4, CDS2, ASXL3, TMEM38A, ZNF365, SCN3B, CDK17, PRC1, ZNF441, ANK1, DGKE, TRIB1, CBX6, TAMALIN, MINAR1, CATSPERG, GGNBP2, ARMC6, DNAJC5, SGSM2, PLPPR2, TRAPPC2, CDC6, HROB, ZNF592, TMX4, TOM1L1, JPH1, CTIF, SYNJ1, TNFRSF13C, HAUS2, PARP2, ZFP91, TADA2A, NCR3LG1, TOX2, ANKRD54, SNURF, NMRK2, ZMYND11, SYT15, ZDHHC22, DMWD, USP11, GALNT9, NEU3, FAM234B, PI4KA, CKMT1B, DIP2C, PSPC1, TRIM9, NUMBL, ACVR1B, ECPAS, CSNK1D, SLC39A9, AP3M1, ZNF556, SORCS3, SIRT4, CCDC3, LSM14B, NTHL1, BCR, ZFTA, RTTN, WASF3, ARHGDIG, FADS6, SELENOV, EIF3L, CALML3, LRRC10B, FLT3, ZNF174, ZWILCH, RBM11, CHAMP1, DUSP5, SMNDC1, MINDY3, RTL8C, IDS, PHKB, GNB1L, ATRN, MC1R, LIN52, HS3ST3B1, NPTX1, SLC29A2, HLCS, SNAP29, TMEM250, TIMM29, ANKEF1, SLC1A1, STIM1, EEF1A2, KIFBP, JHY, HDIP1, DPCD, SLC7A4, HTR7, TP53RK, MAPK1, CD99L2, UNC13A, ATRX, CORO1C, ULK1, FBXW5, ST8SIA3, ZKSCAN2, SLC25A17, KCNG1, NKX1-2, GNPTAB, CDKN1B, STK32C, PUS1, PGAP6, SNX32, RBFOX1, KCTD2, SYNGR3, ZNF653, CDK5R1, PSMD13, FHOD3, PRPF19, NELL1, HRH3, IRGQ, TSHZ3, SNN, IQSEC3, TMEM132D, ELOVL3, PNOC, EGR3, CALM1, ARSL, UBFD1, ERCC6, ADAMTSL2, NRBF2, OAT, MAP2K5, CYP2C8, SERINC3, TMEM229B, XPNPEP1, FBXL15, BMS1, ZNF845, UTP4, CDIP1, PHLPP2, TLCD3B, TOMM34, SLC16A7, CYSRT1, RAD51D, TNPO2, ANKRD42, ACBD4, PRRT2, ANKRD52, BEAN1, RACGAP1, ZNF154, RNF20, AP1M1, MACROD2, USP22, FAM110B, SCRT1, CHAF1B, AP3B2, STK24, CBLN1, NF1, C11orf71, GABRA5, RNF121, ARPP19, GUCY1A2, ZNF223, ATP2A2, CD274, KREMEN1, SRXN1, KCTD17, FKBP4, KL, NONO, PGAP4, BIN3, ZSWIM9, USB1, SLC1A6, KCNN1, KRAS, KIF5A, GLB1L2, VAMP2, DET1, PFAS, TM9SF2, EPB41L4B, PNMA8C, MAGED2, DNAJA4, PPP1R37, SPC24, COL2A1, P2RX5, ATP6V0A1, RCOR2, NDRG3, RFC5, CHORDC1, PCDH19, NBR1, TDRD12, NRSN2, PNMA8B, SLC25A25, AASDHPPT, C19orf73, BEX5, PPP1R16B, RPH3AL, MAGIX, KLHL1, RASL10B, KCNA4, RAD51, TCERG1L, NRIP1, CCDC120, HSD11B2, SIM2, GABRQ, TSC22D3, ALDH1A2, WSCD2, C15orf61, DDN, CORO6, MCU, PTPRR, SIRT3, MYO16, GRIN3A, CACNB3, OTUD5, CPLX3, KATNB1, LINGO3, GSS, CYTH2, KIFC2, SGSM1, GLCE, TIMP2, TMEM191C, PNPO, BICD1, SLX4, DLEU7, SMC2, BCL7A, MSC, KDM8, IFFO1, ZNF91, PHF20, SLC45A4, DDX54, PALM3, ATP6V0C, ABCC8, CTSA, PTPN5, RAPGEFL1, CRTC1, NALF2, PKNOX1, SPRED1, B3GLCT, NALF1, SEL1L, RNASEH2B, SLC7A6, KCTD4, INPP5A, OPN1SW, ZNF215, DCAF4, AP4S1, C2CD2L, IARS1, ULK3, SEC23A, PMEPA1, ABCA3, ELAVL1, NIN, ZNF814, STXBP6, PDP1, SS18L1, FANCM, ZNF746, PAK1, CYP27B1, CATSPERZ, INTS6, EML1, CELF5, QTGAL, TUBG2, AR, BRAP, NIP7, RPS6KA4, PNMA1, MYG1, PTPRO, PNMA3, ADCY9, PRMT8, DEDD2, AP3D1, TUBGCP5, RAD23A, DGKZ, NPIPA7, CSRNP2, FAIM2, CNNM2
Column: elife-70779-fig8-data2.xlsx-Raw_enrichment_results-Unnamed_194
Caption: of the adjusted p-value of each term. See also Figure 8—source data 1 and **Figure 8—source data 2**  Enrichment results of the genes in the consensus module (colored ‘turquoise’)

Genes (368): PTPN3, ASIC1, C10orf95, NACC1, FARSA, GLRA2, PSMD13, RHBDL3, TTC19, RIC3, ATP6V0D1, PTMS, MAPK1, SUDS3, DSN1, UBXN2B, TMPRSS9, ALPK3, HEATR3, SORCS1, HLCS, NPIPA9, NR4A1, ZSCAN1, TSLIG3B, VPS33B, PRKACA, NKX1-2, MTUS2, INA, INTS6, NGB, NFE2L1, ATP9A, ZDHHC21, SMC2, DNAJC5, NRIP1, ARID3C, PNMA3, FHIP1B, U2AF1, EXOC6, GCHFR, NOVA2, ANO5, KCNJ11, RAB22A, TACR2, B3GNT4, DACH1, TERF2, KCNC1, PITPNB, KLHL35, FAM161B, ASB8, ZG16B, FOXH1, RTL5, TCEA2, FRAT1, TRAP1, CDC6, TEDC2, WIZ, SKOR1, NIPSNAP3B, ZBTB7A, SOCS7, PIGQ, CENPP, PWWP2B, EGR2, EGLN2, BEGAIN, VMA12, HK1, GDAP1, PGAP6, KIF23, RACGAP1, PIP4P1, ZNF331, MNT, SIN3B, RGS9, MESP2, ISM1, ST13, NOVA1, SULT2B1, EPB41L1, ADCY9, AKAP8, ZFP90, C11orf68, CS, ELK1, PKNOX1, NBEA, PCCA, NETO1, PPM1H, ADAMTS10, ADORA2A, MAPK3, FZR1, MAP3K10, TRIM9, IPO5, DYM, NKPD1, RITA1, PLEKHA5, ZNF503, ZNF512B, ZNRF1, ZSCAN29, EGR3, SGSM1, ZNF821, BMP2, GBF1, NTHL1, PPFIA3, LARP4B, ERC1, SPINDOC, TXNDC11, FGF14, ATP7B, PLEKHD1, TMEM191C, USP25, SLC25A42, VSTM5, FGF8, ECD, HOMER3, RANGRF, CADM1, STS, HS3ST4, ARNT2, PIK3R2, CERK, SCRT2, ABRAXAS2, CCL3, RAB3D, MAGEL2, USP12, RNASEH2B, MGRN1, GSG1L, ZNF69, MGAT3, SUCLA2, ME3, LIPC, GRIN3A, RIMBP2, MAN1B1, TRIB3, SS18L1, OPTN, RNF41, NSDHL, ESRRA, GNG2, KNDC1, PKIG, TM9SF2, FAM219B, NPIPA7, SEC16A, TRMT2B, CABIN1, ACACA, DUSP5, CCND2, RBM20, RPH3A, PNMA6A, GGN, PTGES2, CDC25B, TLE6, SMIM10L2B, ALKBH8, SLC7A4, UBE2G1, SNAP29, IRS2, FSIP1, IGF1, MMP24, PPP2R2D, GDAP1L1, ARL4D, RASGRP2, EPS15L1, TMEM185A, HEXIM1, ASB16, EXOSC3, SMNDC1, WDR45, SYP, SLC39A4, TMEM143, KCNK15, POLE, HSPA8, SYS1, MTMR4, SULF2, DNAJC25, FOXK2, PFAS, NHSL2, LTBP2, FLRT3, GUCY1A2, CRABP1, STRC, KCNN4, WIPF2, CYRIB, BTBD1, RHEBL1, LRRTM3, ZNG1E, TCF20, SRP54, IFNAR1, PLPP6, UBE2L3, B3GAT1, GPN3, KL, SYT7, PTER, SLC16A8, NALF2, GID8, ZSCAN18, PAK3, ANKRD16, STAU2, TMEM184B, FAAP24, H2AJ, SLC12A5, OGDHL, NRGN, NDUFAF6, USP51, PGK1, CALM3, YARS2, RIOX1, MYZAP, COASY, PNMA8B, ATG13, MACROD2, CHRNA5, PRPF19, DYRK1B, TSNARE1, RCN1, CELF4, HAP1, KLHL33, TUBB3, GATC, CBX7, COX11, OTUB1, NPAS4, FKBP11, KCTD2, MAP1S, ELAVL3, ANKS1B, NEDD4L, USB1, NLE1, DCTN5, DIP2C, ITFG1, FAM234B, TMEM132E, PVALEF, PTPN20, JSRP1, CBX8, SVOP, PPM1F, MDGA2, CLTCL1, MED21, NF1, FLRT2, GALNT9, GRIPAP1, RET, NIPSNAP1, ADCYAP1, FAABTP, MAPRE2, CCDC136, AP3M2, PAFAH1B3, FBXO16, CYTH2, VSTM2B, TUBB4B, GPRASP1, CMTM4, AQP11, KRABD3, ZNF285, ARMC7, HINFP, LIG4, LIAT1, PUS1, DYRK1A, PDE2A, GRINA, RTL10, TAMALIN, BMAL2, SKA3, PKD1, CORO7, RHOBTB2, ZDHHC13, ATP23, SSTR3, LONP2, CCR10, TOP1, ITFG2, FAM135B, MMP15, ENTREP2, TMEM132A, ANKRD27, FAM163B, ACTN1, KCNJ12, PKP3, TRAPPC6B, SART3, TMEM186, ZNF441, TTC7B, ZNF597, SEZ6L2, B4GALNT1, SLC39A6, DBNDD1, MAST1, ZNF878
Column: elife-70779-fig8-data2.xlsx-Raw_enrichment_results-Unnamed_195
Caption: of the adjusted p-value of each term. See also Figure 8—source data 1 and **Figure 8—source data 2**  Enrichment results of the genes in the consensus module (colored ‘turquoise’)

Paper: PMC9005191 (part 22 of 167)
